Paper: PMC10848378 (part 3 of 4)
Source: Rummagene, which extracts columns of genes from supplementary tables. Genes are given as human symbols even where the study used another organism, and not in the table's order.

Column: 13287_2024_3639_MOESM1_ESM.xlsx-Naïve-EVs_Donors-Gene_name_1
Genes (1009): A2M, AARS1, ABCA10, ABI3BP, ACAN, ACBD3, ACLY, ACOT7, ACP2, ACTC1, ACTG1, ACTN1, ACTN4, ACTR1A, ACTR2, ACTR3, ADAM10, ADAM15, ADAMTS1, ADAMTS12, ADAMTS7, ADAMTSL1, ADD1, ADGRL2, ADGRV1, ADH5, ADSL, AEBP1, AGRN, AHCY, AHNAK, AIMP1, AK1, AKAP12, ALCAM, ALDOA, ALDOC, ALPL, AMPD2, ANGPT1, ANGPTL2, ANGPTL4, ANKFY1, ANPEP, ANTXR1, ANXA1, ANXA11, ANXA2, ANXA4, ANXA5, ANXA6, ANXA7, AP1B1, AP1G1, AP1M1, AP2A1, AP2A2, AP2B1, AP2M1, APEH, APEX1, APLP1, APLP2, APMAP, APOB, APOD, APOE, APOM, APP, APPL1, APPL2, ARCN1, ARF3, ARHGAP1, ARHGDIA, ARK2C, ARL6IP5, ARL8B, ARMC5, ARPC1A, ARPC1B, ARPC2, ARPC3, ARPC4, ARPC5, ASL, ASNS, ATIC, ATL3, ATP1A1, ATP1B3, ATP2B4, ATP5F1B, ATP6V1A, ATP6V1B2, ATRN, AXL, AZGP1, B4GALT1, BAG2, BASP1, BCAT1, BGN, BLMH, BLVRA, BMP1, BROX, BRPF1, BSG, BST1, C1QTNF3, C1R, C1S, C3, C4A, CA12, CAD, CALM3, CALML5, CALR, CALU, CAMK2D, CAND1, CAP1, CAP2, CAPN1, CAPN2, CAPNS1, CAPZA1, CAPZA2, CAPZB, CARS1, CASK, CASP14, CAV1, CAVIN1, CBS, CCBE1, CCDC166, CCDC171, CCDC80, CCN2, CCN4, CCT2, CCT3, CCT4, CCT5, CCT6A, CCT7, CCT8, CD109, CD1E, CD248, CD44, CD59, CD63, CD70, CD81, CD82, CD9, CDC16, CDC42, CDH11, CDH13, CEMIP, CENPF, CFH, CFL1, CFTR, CHD8, CHPF, CHPF2, CHST12, CHST14, CHSY3, CKAP4, CKB, CLEC11A, CLIC1, CLIC4, CLIP1, CLSTN1, CLTA, CLTC, CLU, CNDP2, CNN3, CNP, COASY, COL11A1, COL12A1, COL14A1, COL15A1, COL16A1, COL17A1, COL18A1, COL1A1, COL1A2, COL3A1, COL4A1, COL4A2, COL4A3, COL5A1, COL5A2, COL5A3, COL6A1, COL6A2, COL6A3, COL7A1, COL8A1, COLGALT1, COMMD9, COMP, COPA, COPB1, COPB2, COPE, COPG1, COPS2, COPS4, COPS5, COPS6, COPS7A, COPS7B, COPZ1, CORO1B, CORO1C, COTL1, CPA4, CPE, CPNE1, CPNE3, CPSF7, CRLF1, CRTAP, CRY1, CSE1L, CSF1, CSPG4, CSTF2, CTHRC1, CTNNA1, CTNNA2, CTNNB1, CTNND1, CTSA, CTSB, CTSD, CTSF, CUL4B, CYFIP1, DAAM2, DAG1, DARS1, DCD, DCN, DCTN1, DCTN2, DDB1, DDX1, DDX17, DDX39A, DDX3X, DDX6, DHX15, DIAPH1, DKK3, DNAJB11, DNAJB4, DNM1L, DNM2, DNPEP, DNTTIP2, DPP3, DPYSL2, DPYSL3, DSC1, DSG1, DSP, DST, DSTN, DYNC1H1, DYNC1LI1, ECM1, ECM2, ECPAS, EDIL3, EEA1, EEF1A1, EEF1B2, EEF1D, EEF1G, EEF2, EFEMP1, EFEMP2, EHD1, EHD2, EHD4, EIF2B1, EIF2S3, EIF3A, EIF3B, EIF3D, EIF3E, EIF3F, EIF3I, EIF3L, EIF3M, EIF4A1, ELOB, EMILIN1, EML4, ENG, ENO1, ENPP2, EPB41L2, EPHA2, EPHX1, EPRS1, ERP44, ESD, ETF1, EXT1, EXTL2, EZR, FAM20A, FAP, FARP1, FARSA, FASN, FAT1, FAT4, FBLN1, FBLN2, FBLN5, FBLN7, FBN1, FBN2, FBXO8, FCHSD2, FDPS, FERMT2, FH, FKBP10, FKBP4, FKBP5, FKBP9, FLNA, FLNB, FLNC, FLOT1, FLOT2, FMOD, FN1, FN3KRP, FNDC1, FNTA, FRMPD1, FSCN1, FSCN3, FST, FSTL1, FTH1, G3BP1, G6PD, GAA, GALNT5, GANAB, GAPDH, GAREM2, GAS6, GASK1B, GBA1, GBE1, GCC1, GCN1, GDI1, GDI2, GET3, GFPT1, GGT5, GIT1, GJA1, GNA14, GNAI2, GNAQ, GNAS, GNB1, GNB2, GNPDA1, GNPTG, GOLM1, GOLT1B, GOPC, GPC1, GPC4, GPC6, GPHN, GPI, GPS1, GRN, GSN, GSR, GSS, GSTO1, GSTP1, H2AC20, H2BC21, H3-3A, HAPLN1, HAPLN3, HARS1, HAS2, HDLBP, HEG1, HEXA, HEXB, HGF, HIP1, HK1, HLA-A, HMCN1, HNRNPA1L2, HNRNPA2B1, HNRNPA3, HNRNPD, HNRNPF, HNRNPH2, HNRNPK, HOGA1, HSP90AA1, HSP90AB1, HSP90B1, HSPA13, HSPA1B, HSPA4, HSPA5, HSPA8, HSPB1, HSPD1, HSPG2, HSPH1, HTRA1, HUWE1, HYOU1, IARS1, IDH1, IDUA, IGF2R, IGFBP2, IGFBP3, IGFBP4, IGFBP7, IGSF8, IKBKG, ILF2, ILF3, INHBA, IPO5, IPO7, IPO9, IQGAP1, ISLR, ITGA11, ITGA3, ITGA5, ITGAV, ITGB1, ITGB5, ITK, JAM3, JUP, KARS1, KCTD12, KIAA1755, KIF13B, KIF5B, KLC1, KPNA3, KPNA4, KPNB1, KPRP, KRAS, KRT1, KRT18, KRT2, KRT6B, KTN1, LAMA1, LAMA2, LAMA3, LAMA4, LAMA5, LAMB1, LAMB2, LAMC1, LAMC2, LAMP1, LAMP2, LAP3, LARS1, LATS2, LCN2, LDHA, LDHB, LDLR, LGALS1, LGALS3BP, LMAN1, LMAN2, LMNA, LMNB1, LMNB2, LNPEP, LOX, LOXL1, LOXL2, LRBA, LRP1, LRP1B, LRPAP1, LRRC15, LRRC17, LRRFIP1, LTA4H, LTBP1, LTBP2, LTBP3, LTF, LUM, MACF1, MAMDC2, MAN1A1, MAN1B1, MAN2B1, MANBA, MAP1B, MAP2K1, MAP4, MAPK1, MAPRE2, MARCKS, MCFD2, MDH1, MEAK7, MED12L, MEGF6, MEGF8, MET, MFAP2, MFAP4, MFAP5, MFGE8, MGAT5, MIA3, MMP11, MMP14, MMP2, MMRN1, MOB4, MRC2, MRE11, MRGPRF, MSN, MTAP, MTCL1, MTHFD1, MUC1, MVP, MXRA5, MYADM, MYH10, MYH9, MYL1, MYL12B, MYL6, MYO1B, MYO1C, MYOF, NAB2, NAGK, NAMPT, NANS, NAP1L1, NAP1L4, NARS1, NBL1, NCSTN, NDNF, NELL1, NEO1, NGDN, NIBAN1, NIBAN2, NID1, NID2, NME1, NMT2, NNMT, NOMO2, NONO, NOTCH3, NPC1, NPEPPS, NPR3, NPTN, NQO1, NRBP1, NRP1, NRP2, NSF, NT5E, NUB1, NUCB1, NUCB2, NUDCD1, NUMA1, NUTF2, OBSCN, OGA, OLA1, OLFML2A, OLFML2B, OLFML3, OR1M1, OR4C12, OS9, OSBPL1A, OTUB1, P3H1, P4HA1, P4HA2, P4HB, PABPC1, PAFAH1B1, PAFAH1B2, PAICS, PALLD, PAMR1, PAPPA, PAPSS2, PARP4, PARVA, PCBP2, PCDH18, PCDHA9, PCDHGA10, PCOLCE, PDCD6, PDCD6IP, PDGFC, PDGFRB, PDIA3, PDIA6, PDLIM5, PEA15, PFKL, PFKP, PFN1, PGAM1, PGD, PGK1, PGM1, PGM3, PICALM, PIP, PKD1, PKM, PKP1, PLA2G15, PLA2R1, PLAT, PLAU, PLCB3, PLD3, PLEC, PLIN3, PLOD1, PLOD2, PLOD3, PLPP3, PLS3, PLSCR3, PLTP, PLXDC2, PODN, POFUT2, POLR3B, POSTN, PPFIBP1, PPIA, PPIB, PPIC, PPP1CA, PPP2CB, PPP2R1A, PPP2R2D, PRCP, PRDX1, PRDX2, PRDX4, PRDX6, PRELP, PRG4, PRKAG1, PRKAR1A, PRKAR2A, PRKCSH, PRKDC, PRKG2, PRMT1, PROS1, PRSS23, PSAP, PSMA1, PSMA2, PSMA3, PSMA4, PSMA5, PSMA6, PSMA7, PSMB1, PSMB10, PSMB2, PSMB3, PSMB4, PSMB5, PSMB6, PSMB7, PSMB8, PSMB9, PSMC1, PSMC2, PSMC3, PSMC4, PSMC5, PSMC6, PSMD1, PSMD11, PSMD12, PSMD13, PSMD14, PSMD2, PSMD3, PSMD6, PSMD7, PSME1, PTGIS, PTK7, PTPRG, PTPRK, PTX3, PXDN, PYGB, PYGL, QSOX1, RAB10, RAB14, RAB1A, RAB1B, RAB23, RAB2A, RAB7A, RAB8A, RABEP1, RACK1, RALA, RALGAPB, RAN, RANBP9, RAP1B, RAPH1, RARS1, RBBP4, RCN1, RCN3, RHOC, RNH1, RNPEP, ROCK2, RPL10A, RPL11, RPL12, RPL13, RPL17, RPL18, RPL23, RPL26, RPL27, RPL35A, RPL38, RPL9, RPLP0, RPLP2, RPS15A, RPS16, RPS17, RPS18, RPS2, RPS20, RPS27L, RPS3, RPS3A, RPS4X, RPS5, RPS6, RPS9, RPSA, RRAS, RRBP1, RTCB, RTN4, RUVBL1, RUVBL2, S100A10, S100A11, S100A6, S100A8, S100A9, SACK1A, SBDS, SCARB2, SCRN1, SCUBE3, SDC1, SDC2, SDC4, SDCBP, SEC22B, SEC23A, SEC24A, SEC24C, SEC24D, SEC31A, SEMA3C, SEMA4C, SEMA5A, SEMA7A, SEPTIN11, SEPTIN7, SEPTIN9, SERPINA3, SERPINB3, SERPINB6, SERPINE1, SERPINE2, SERPINF1, SERPING1, SERPINH1, SFN, SFPQ, SHC1, SKIC2, SKIC3, SLC16A3, SLC1A4, SLC1A5, SLC25A12, SLC2A1, SLC38A2, SLC39A14, SLC3A2, SLC44A1, SLC44A2, SLIT2, SLIT3, SLK, SMOC1, SMS, SND1, SNED1, SNRNP200, SNX6, SOD3, SON, SPAG9, SPARC, SPOCK1, SPTAN1, SPTBN1, SRGN, SRM, SRPX, SRPX2, SSB, SSC5D, ST8SIA4, STAT1, STAT3, STC2, STK10, STOM, STRAP, SULF1, SVEP1, SYNCRIP, TAGLN, TAGLN2, TALDO1, TARS1, TBCB, TCP1, TEF, TFG, TGFB1, TGFB1I1, TGFBI, TGM2, THBS1, THBS2, THBS3, THY1, TIAM1, TIMP1, TIMP2, TIMP3, TK2, TKT, TLN1, TLN2, TMED10, TMEM119, TNC, TNFAIP6, TNFRSF11B, TNPO1, TNS1, TNXB, TOM1, TOR1B, TP53BP1, TPM1, TPM4, TPP1, TPP2, TPR, TPT1, TRIM28, TRIP11, TSKU, TSNAX, TSPAN14, TSPAN3, TSPAN4, TSPAN5, TTYH3, TUBA1A, TUBA4A, TUBB, TUBB2A, TUBB3, TUBB4A, TUBB4B, TUBB6, TWF1, TXN, TXNDC5, TXNL1, TYMP, UAP1, UBA1, UBA52, UBE2O, UBR4, UGDH, UGGT1, UGP2, USO1, USP14, USP47, USP5, USP9Y, UTRN, VAC14, VAMP7, VARS1, VASN, VAT1, VBP1, VCAM1, VCAN, VCL, VCP, VIM, VPS33A, VPS35, VTI1B, VWA1, WARS1, WASF2, WDR1, WDR26, XPNPEP1, XPO1, XPOT, XRCC5, XRCC6, XYLT1, XYLT2, YES1, YKT6, YWHAB, YWHAE, YWHAG, YWHAH, YWHAQ, YWHAZ, ZDBF2, ZNF607

Column: 13287_2024_3639_MOESM1_ESM.xlsx-Naïve-EVs_Donors-Gene_name_2
Genes (1086): A2M, AARS1, ABCA10, ABI3BP, ACAN, ACBD3, ACLY, ACOT7, ACP2, ACTC1, ACTG1, ACTN1, ACTN4, ACTR1A, ACTR2, ACTR3, ADAM10, ADAM15, ADAMTS1, ADAMTS12, ADAMTS7, ADAMTSL1, ADD1, ADD3, ADGRL2, ADGRV1, ADH5, ADK, AEBP1, AGRN, AHCY, AHNAK, AIMP1, AK1, AKAP12, ALCAM, ALDOA, ALDOC, ALPL, AMPD2, AMY1A, ANGPT1, ANGPTL2, ANGPTL4, ANPEP, ANXA1, ANXA11, ANXA2, ANXA4, ANXA5, ANXA6, ANXA7, AP1B1, AP1G1, AP1M1, AP1S1, AP2A1, AP2A2, AP2B1, AP2M1, APEH, APEX1, APLP1, APMAP, APOB, APOE, APOM, APP, APPL1, APPL2, ARCN1, ARF3, ARHGAP1, ARHGAP17, ARHGAP9, ARHGDIA, ARK2C, ARL6IP5, ARL8B, ARMC5, ARPC1A, ARPC1B, ARPC2, ARPC3, ARPC4, ASNS, ATIC, ATL3, ATP1A1, ATP1B3, ATP2B4, ATP5F1B, ATP6V1A, ATP6V1B2, ATP6V1D, ATP6V1E1, ATP6V1H, ATRN, AXL, AZGP1, AZU1, B4GALT1, BAG2, BASP1, BCAT1, BGN, BLMH, BLVRA, BMP1, BMPER, BROX, BRPF1, BSG, BST1, C1QTNF3, C1QTNF5, C1R, C1S, C3, CA12, CACNA2D1, CAD, CALM3, CALML5, CALR, CALU, CAMK2D, CAND1, CAP1, CAP2, CAPN1, CAPN2, CAPNS1, CAPZA1, CAPZA2, CAPZB, CARS1, CASK, CASP14, CAST, CAV1, CAVIN1, CBS, CCAR2, CCBE1, CCDC166, CCDC171, CCDC180, CCDC80, CCN2, CCN4, CCT2, CCT3, CCT4, CCT5, CCT6A, CCT7, CCT8, CD109, CD1E, CD248, CD276, CD44, CD59, CD63, CD70, CD81, CD82, CD9, CDC37, CDC42, CDH11, CDH13, CEMIP, CENPF, CEP85, CFH, CFL1, CFTR, CHD8, CHPF2, CHST12, CHST14, CHST3, CHSY3, CKAP4, CKB, CLEC11A, CLEC3B, CLIC1, CLIC4, CLIP1, CLSTN1, CLTA, CLTC, CLU, CMPK1, CNDP2, CNN3, CNP, CNTNAP5, COASY, COL11A1, COL12A1, COL14A1, COL15A1, COL16A1, COL17A1, COL18A1, COL1A1, COL1A2, COL3A1, COL4A1, COL4A2, COL4A3, COL5A1, COL5A2, COL5A3, COL6A1, COL6A2, COL6A3, COL7A1, COL8A1, COLGALT1, COMMD9, COMP, COPA, COPB1, COPB2, COPE, COPG1, COPS2, COPS4, COPS5, COPS7A, COPS7B, COPZ1, CORO1B, CORO1C, COTL1, CPA4, CPE, CPNE1, CPNE3, CPQ, CPSF7, CRLF1, CRTAP, CRY1, CSE1L, CSF1, CSPG4, CSRP1, CSTF2, CTHRC1, CTNNA1, CTNNA2, CTNNB1, CTNND1, CTSA, CTSB, CTSD, CTSF, CTSG, CUL4B, CYFIP1, DAAM2, DARS1, DCD, DCN, DCTN1, DCTN2, DDB1, DDX1, DDX17, DDX39A, DDX3X, DDX6, DEFA1, DHX15, DHX9, DIAPH1, DKK3, DMBT1, DNAJA1, DNAJA2, DNAJB11, DNAJB4, DNM1L, DNM2, DNPEP, DNTTIP2, DPP3, DPYSL2, DPYSL3, DSC1, DSG1, DSP, DST, DSTN, DYNC1H1, DYNC1I2, DYNC1LI1, ECM1, ECM2, ECPAS, EDIL3, EEA1, EEF1A1, EEF1B2, EEF1D, EEF1G, EEF2, EFEMP1, EFEMP2, EHD1, EHD2, EHD4, EIF2S3, EIF3A, EIF3B, EIF3E, EIF3F, EIF3I, EIF3K, EIF3L, EIF4A1, EIF5A, EIF6, EMC7, EMILIN1, ENG, ENO1, ENPP1, ENPP2, EPB41L2, EPHA2, EPRS1, ERAP1, ERO1A, ERP44, ESD, ETF1, EVA1A, EVA1B, EXT1, EXT2, EXTL2, EZR, FABP5, FAM20A, FAM234A, FAP, FARP1, FARSA, FASN, FAT1, FAT4, FBLN1, FBLN2, FBLN5, FBLN7, FBN1, FBN2, FBXO8, FCHSD2, FDPS, FERMT2, FH, FKBP10, FKBP4, FKBP9, FLII, FLNA, FLNB, FLNC, FLOT1, FLOT2, FMOD, FN1, FN3KRP, FNDC1, FNTA, FRMPD1, FSCN1, FST, FSTL1, FTH1, G3BP1, G6PD, GAA, GALNT2, GALNT5, GANAB, GAPDH, GAREM2, GART, GAS6, GASK1B, GBA1, GBE1, GCC1, GCN1, GDI1, GDI2, GFPT1, GFUS, GHITM, GJA1, GMPS, GNA14, GNAI2, GNAQ, GNAS, GNB1, GNB2, GNPTG, GNS, GOLM1, GOPC, GPC1, GPC4, GPC6, GPI, GPS1, GRN, GSDMA, GSN, GSR, GSTO1, GSTP1, GUSB, H2AC20, H2BC21, H3-3A, H4C1, H6PD, HAL, HAPLN1, HAPLN3, HARS1, HAS2, HDLBP, HEG1, HEXA, HEXB, HGF, HIP1, HK1, HLA-A, HLA-C, HMCN1, HNRNPA1L2, HNRNPA3, HNRNPD, HNRNPF, HNRNPH2, HNRNPK, HSP90AA1, HSP90AB1, HSP90B1, HSPA13, HSPA1B, HSPA4, HSPA5, HSPA8, HSPB1, HSPD1, HSPG2, HSPH1, HTRA1, HUWE1, HYOU1, IARS1, IDUA, IGF2R, IGFBP2, IGFBP3, IGFBP4, IGFBP7, IGLL5, IGSF8, IL6ST, ILF2, ILF3, INHBA, IPO5, IPO9, IQGAP1, ISLR, ITGA11, ITGA3, ITGA5, ITGA7, ITGAV, ITGB1, ITGB5, ITK, ITM2B, IZUMO2, JAG1, JAM3, JUP, KARS1, KCTD12, KIAA1549, KIAA1549L, KIF13B, KIF5B, KIFBP, KLC1, KPLCE, KPNA3, KPNA4, KPNB1, KPRP, KRAS, KRT1, KRT2, KRT6B, KTN1, LAMA1, LAMA2, LAMA3, LAMA4, LAMA5, LAMB1, LAMB2, LAMC1, LAMC2, LAMP1, LAMP2, LAP3, LAPTM4A, LARS1, LATS2, LCN2, LCORL, LDHA, LDHB, LDLR, LEPR, LGALS1, LGALS3BP, LIPA, LMAN2, LMBRD1, LMNA, LMNB1, LMNB2, LNPEP, LOX, LOXL1, LOXL2, LRBA, LRP1, LRPAP1, LRRC17, LRRFIP1, LSAMP, LTBP1, LTBP2, LTBP3, LTF, LUM, LURAP1, MACF1, MAMDC2, MAN1A1, MAN1B1, MAN2A1, MAN2B1, MANBA, MAP1B, MAP2K1, MAP4, MAPK1, MAPRE2, MARCKS, MCU, MDH1, ME1, MEAK7, MED12L, MEGF8, MET, MFAP2, MFAP4, MFAP5, MFGE8, MFSD1, MGAT5, MMP11, MMP14, MMP2, MOB4, MPO, MPRIP, MRC2, MRGPRF, MSN, MTAP, MTCL1, MTHFD1, MUC1, MUC5AC, MVP, MXRA5, MYADM, MYH10, MYH9, MYL1, MYL12B, MYL6, MYO1B, MYO1C, MYOF, NAA25, NAB2, NAGK, NAGLU, NAP1L1, NAP1L4, NARS1, NASP, NCSTN, NDNF, NELL1, NEO1, NEU1, NFKBIE, NGDN, NIBAN1, NIBAN2, NID1, NID2, NME1, NMT2, NNMT, NOMO2, NONO, NOTCH2, NOTCH3, NPC1, NPEPPS, NPR3, NPTN, NQO1, NRBP1, NRL, NRP1, NRP2, NSF, NT5E, NUB1, NUCB1, NUCB2, NUDCD1, NUMA1, NUTF2, OBSCN, OLA1, OLFML2B, OLFML3, OMD, OR1M1, OR4C12, ORM1, OS9, OSBPL1A, OTUB1, P3H1, P3H3, P4HA1, P4HA2, P4HB, PABPC1, PAFAH1B2, PAICS, PAM, PAMR1, PAPPA, PAPSS2, PARP4, PARVA, PCBP2, PCDH18, PCDHA9, PCDHB7, PCDHGA11, PCDHGC3, PCOLCE, PDCD6IP, PDGFRB, PDIA3, PDIA6, PDLIM5, PDXK, PEA15, PFDN4, PFDN5, PFKL, PFKP, PFN1, PGAM1, PGD, PGK1, PGM1, PGM3, PHGDH, PIGR, PIP, PKD1, PKM, PKP1, PLAT, PLAU, PLCB3, PLD3, PLEC, PLEKHO2, PLIN3, PLOD1, PLOD2, PLOD3, PLPP3, PLS3, PLSCR3, PLTP, PLXDC2, PLXNB2, PODN, POLR3B, POSTN, PPFIBP1, PPIA, PPIB, PPIC, PPP1CA, PPP2CB, PPP2R1A, PPP2R2D, PRCP, PRDX1, PRDX2, PRDX4, PRDX6, PRELP, PRG4, PRKAG1, PRKAR1A, PRKAR2A, PRKCSH, PRKDC, PRMT1, PROS1, PRSS23, PSAP, PSG5, PSMA1, PSMA2, PSMA3, PSMA4, PSMA5, PSMA6, PSMA7, PSMB1, PSMB10, PSMB2, PSMB3, PSMB4, PSMB5, PSMB6, PSMB7, PSMB8, PSMB9, PSMC1, PSMC2, PSMC3, PSMC4, PSMC5, PSMC6, PSMD1, PSMD11, PSMD12, PSMD13, PSMD14, PSMD2, PSMD3, PSMD6, PSMD7, PSME1, PSME3, PTGFRN, PTGIS, PTK7, PTPRG, PTPRK, PTX3, PXDN, PYGB, PYGL, QSOX1, QSOX2, RAB10, RAB14, RAB1A, RAB1B, RAB23, RAB2A, RAB5B, RAB7A, RAB8A, RABEP1, RABEP2, RAC3, RACK1, RALA, RALGAPB, RAN, RANBP1, RANBP9, RAP1B, RAP2B, RAPH1, RARS1, RBBP4, RCN1, RCN3, RECQL, RFTN1, RHOA, RHOC, RNH1, RNPEP, ROCK2, RPL10A, RPL11, RPL12, RPL13, RPL17, RPL18, RPL22, RPL23, RPL26, RPL27, RPL35A, RPL38, RPL6, RPL9, RPLP0, RPLP2, RPS11, RPS13, RPS15A, RPS16, RPS17, RPS18, RPS2, RPS20, RPS3, RPS3A, RPS4X, RPS5, RPS7, RPS9, RPSA, RRAS, RRBP1, RTCB, RTN4, RUVBL1, RUVBL2, S100A10, S100A11, S100A6, S100A7, S100A8, S100A9, SACK1A, SALL3, SBDS, SCARB2, SCFD1, SCRN1, SCUBE3, SDC2, SDC4, SDCBP, SDF4, SEC13, SEC22B, SEC23A, SEC24A, SEC24C, SEC24D, SEC31A, SEMA3C, SEMA4C, SEMA5A, SEMA7A, SEPTIN11, SEPTIN7, SEPTIN9, SERPINA1, SERPINA3, SERPINB12, SERPINB3, SERPINB6, SERPINE1, SERPINE2, SERPINF1, SERPING1, SERPINH1, SFPQ, SHC1, SLC16A3, SLC1A4, SLC1A5, SLC25A12, SLC2A1, SLC2A3, SLC38A2, SLC39A14, SLC3A2, SLC44A1, SLC44A2, SLIT3, SLK, SMOC1, SMS, SNAP23, SND1, SNED1, SOD3, SON, SPAG9, SPARC, SPIN4, SPOCK1, SPTAN1, SPTBN1, SRGAP2C, SRGN, SRM, SRP14, SRPX, SRPX2, SSC4D, SSC5D, ST8SIA4, STAB2, STAT1, STAT3, STC2, STOM, STRAP, STX12, STX8, STXBP3, SUGT1, SULF1, SURF4, SUSD5, SVEP1, SYNCRIP, TAGLN, TAGLN2, TALDO1, TARS1, TCP1, TERT, TFG, TFPI, TGFB1, TGFB1I1, TGFBI, TGM2, TGM3, THBS1, THBS2, THBS3, THY1, TIAM1, TIMP1, TIMP2, TIMP3, TK2, TKT, TLN1, TLN2, TMED10, TMEM119, TNC, TNFAIP6, TNFRSF11B, TNPO1, TNS1, TNXB, TOR1B, TP53BP1, TPBG, TPI1, TPM1, TPM3, TPM4, TPP1, TPP2, TPR, TPT1, TRIM28, TRIM61, TRIP11, TRNT1, TSG101, TSN, TSNAX, TSPAN14, TSPAN3, TSPAN4, TSPAN5, TTYH3, TUBA1A, TUBA4A, TUBB, TUBB2A, TUBB3, TUBB4A, TUBB4B, TUBB6, TWF1, TWSG1, TXN, TXNDC5, TXNL1, TYMP, UAP1, UBA1, UBA52, UBE2O, UGDH, UGGT1, UGP2, USO1, USP14, USP47, USP5, USP9Y, UTRN, VAMP7, VARS1, VASP, VAT1, VBP1, VCAM1, VCAN, VCL, VCP, VIM, VPS33A, VPS35, VTI1B, WARS1, WASF2, WDR1, WDR26, WNT5A, WNT5B, XPNPEP1, XPO1, XPOT, XRCC5, XRCC6, XYLT1, XYLT2, YES1, YKT6, YWHAB, YWHAE, YWHAG, YWHAH, YWHAQ, YWHAZ, ZDBF2, ZNF521, ZNF607

Column: 13287_2024_3639_MOESM1_ESM.xlsx-Naïve-EVs_Donors-Naïve-EVs_D1_Naïve-EVs_D2_Naïve-EVs_D3
Genes (888): A2M, AARS1, ABCA10, ABI3BP, ACAN, ACLY, ACOT7, ACP2, ACTC1, ACTG1, ACTN1, ACTN4, ACTR1A, ACTR2, ACTR3, ADAM10, ADAM15, ADAMTS1, ADAMTS12, ADAMTS7, ADAMTSL1, ADD1, ADGRL2, ADGRV1, ADH5, AEBP1, AGRN, AHCY, AHNAK, AK1, AKAP12, ALCAM, ALDOA, ALDOC, ALPL, AMPD2, ANGPT1, ANGPTL2, ANGPTL4, ANPEP, ANXA1, ANXA11, ANXA2, ANXA4, ANXA5, ANXA6, ANXA7, AP1B1, AP1G1, AP1M1, AP2A1, AP2A2, AP2B1, AP2M1, APEH, APEX1, APLP1, APMAP, APOB, APOE, APOM, APP, APPL1, APPL2, ARCN1, ARF3, ARHGAP1, ARHGDIA, ARL6IP5, ARL8B, ARMC5, ARPC1A, ARPC1B, ARPC2, ARPC3, ARPC4, ASNS, ATIC, ATL3, ATP1A1, ATP1B3, ATP2B4, ATP5F1B, ATP6V1A, ATP6V1B2, ATRN, AXL, AZGP1, B4GALT1, BAG2, BASP1, BCAT1, BGN, BLMH, BLVRA, BMP1, BRPF1, BSG, BST1, C1QTNF3, C1R, C1S, C3, CA12, CAD, CALM3, CALML5, CALR, CALU, CAMK2D, CAND1, CAP1, CAP2, CAPN1, CAPN2, CAPNS1, CAPZA1, CAPZA2, CAPZB, CARS1, CASK, CASP14, CAV1, CAVIN1, CCBE1, CCDC166, CCDC171, CCDC80, CCN2, CCN4, CCT2, CCT3, CCT4, CCT5, CCT6A, CCT7, CCT8, CD109, CD1E, CD248, CD44, CD59, CD63, CD81, CD82, CD9, CDC42, CDH11, CDH13, CEMIP, CENPF, CFH, CFL1, CFTR, CHD8, CHPF2, CHST12, CHST14, CHSY3, CKAP4, CKB, CLEC11A, CLIC1, CLIC4, CLIP1, CLSTN1, CLTA, CLTC, CLU, CNDP2, CNN3, CNP, COL11A1, COL12A1, COL14A1, COL15A1, COL16A1, COL17A1, COL18A1, COL1A1, COL1A2, COL3A1, COL4A1, COL4A2, COL4A3, COL5A1, COL5A2, COL5A3, COL6A1, COL6A2, COL6A3, COL7A1, COL8A1, COLGALT1, COMMD9, COMP, COPA, COPB1, COPB2, COPE, COPG1, COPS2, COPS4, COPS5, COPS7A, COPS7B, COPZ1, CORO1B, CORO1C, COTL1, CPA4, CPE, CPNE1, CPNE3, CPSF7, CRLF1, CRTAP, CRY1, CSE1L, CSF1, CSPG4, CSTF2, CTHRC1, CTNNA1, CTNNB1, CTNND1, CTSA, CTSB, CTSD, CTSF, CUL4B, CYFIP1, DAAM2, DARS1, DCD, DCN, DCTN1, DDB1, DDX1, DDX39A, DDX3X, DDX6, DIAPH1, DKK3, DNAJB11, DNAJB4, DNM1L, DNM2, DNPEP, DNTTIP2, DPP3, DPYSL2, DPYSL3, DSC1, DSG1, DSP, DST, DSTN, DYNC1H1, DYNC1LI1, ECM1, ECM2, ECPAS, EDIL3, EEA1, EEF1A1, EEF1B2, EEF1G, EEF2, EFEMP1, EFEMP2, EHD1, EHD2, EHD4, EIF2S3, EIF3A, EIF3B, EIF3E, EIF3F, EIF3L, EIF4A1, EMILIN1, ENG, ENO1, ENPP2, EPB41L2, EPHA2, EPRS1, ERP44, ETF1, EXT1, EZR, FAM20A, FAP, FARP1, FARSA, FASN, FAT1, FAT4, FBLN1, FBLN5, FBLN7, FBN1, FBN2, FCHSD2, FDPS, FERMT2, FKBP10, FKBP4, FKBP9, FLNA, FLNB, FLNC, FLOT1, FLOT2, FMOD, FN1, FN3KRP, FNDC1, FNTA, FRMPD1, FSCN1, FST, FSTL1, FTH1, G6PD, GAA, GALNT5, GANAB, GAPDH, GAREM2, GAS6, GASK1B, GBA1, GBE1, GCC1, GDI1, GDI2, GFPT1, GJA1, GNA14, GNAI2, GNAQ, GNAS, GNB1, GNB2, GNPTG, GOLM1, GOPC, GPC1, GPC4, GPC6, GPI, GPS1, GRN, GSN, GSR, GSTO1, GSTP1, H2AC20, H2BC21, H3-3A, HAPLN1, HAPLN3, HARS1, HDLBP, HEG1, HEXA, HEXB, HGF, HIP1, HK1, HLA-A, HMCN1, HNRNPA1L2, HNRNPA3, HNRNPD, HNRNPF, HNRNPH2, HNRNPK, HSP90AA1, HSP90AB1, HSP90B1, HSPA13, HSPA1B, HSPA4, HSPA5, HSPA8, HSPB1, HSPD1, HSPG2, HSPH1, HTRA1, HUWE1, HYOU1, IARS1, IDUA, IGF2R, IGFBP2, IGFBP3, IGFBP4, IGFBP7, IGSF8, ILF2, ILF3, INHBA, IPO5, IPO9, IQGAP1, ISLR, ITGA11, ITGA3, ITGA5, ITGAV, ITGB1, ITGB5, ITK, JAM3, JUP, KARS1, KCTD12, KIF13B, KIF5B, KLC1, KPNA3, KPNA4, KPNB1, KPRP, KRAS, KRT1, KRT2, KTN1, LAMA1, LAMA2, LAMA3, LAMA4, LAMA5, LAMB1, LAMB2, LAMC1, LAMP1, LAMP2, LAP3, LARS1, LATS2, LCN2, LDHA, LDHB, LDLR, LGALS1, LGALS3BP, LMAN2, LMNA, LMNB1, LMNB2, LNPEP, LOX, LOXL1, LOXL2, LRBA, LRP1, LRRC17, LRRFIP1, LTBP1, LTBP2, LTBP3, LTF, LUM, MACF1, MAMDC2, MAN1A1, MAN1B1, MAN2B1, MANBA, MAP1B, MAP2K1, MAP4, MAPK1, MAPRE2, MARCKS, MDH1, MEAK7, MED12L, MEGF8, MET, MFAP2, MFAP4, MFAP5, MFGE8, MGAT5, MMP11, MMP14, MMP2, MRC2, MRGPRF, MSN, MTAP, MTCL1, MUC1, MVP, MXRA5, MYADM, MYH10, MYH9, MYL1, MYL12B, MYL6, MYO1B, MYO1C, MYOF, NAB2, NAGK, NAP1L1, NARS1, NCSTN, NDNF, NELL1, NEO1, NGDN, NIBAN2, NID1, NID2, NME1, NMT2, NNMT, NOMO2, NONO, NOTCH3, NPC1, NPEPPS, NPR3, NPTN, NQO1, NRBP1, NRP1, NRP2, NSF, NT5E, NUB1, NUCB1, NUCB2, NUMA1, OBSCN, OLA1, OLFML2B, OLFML3, OR1M1, OR4C12, OS9, OSBPL1A, OTUB1, P3H1, P4HA1, P4HA2, P4HB, PABPC1, PAFAH1B2, PAICS, PAMR1, PAPPA, PAPSS2, PARP4, PARVA, PCBP2, PCDH18, PCDHA9, PCOLCE, PDCD6IP, PDGFRB, PDIA3, PDIA6, PDLIM5, PEA15, PFKL, PFKP, PFN1, PGAM1, PGD, PGK1, PGM1, PGM3, PKD1, PKM, PKP1, PLAT, PLAU, PLCB3, PLD3, PLEC, PLIN3, PLOD1, PLOD2, PLOD3, PLPP3, PLS3, PLSCR3, PLTP, PLXDC2, PODN, POLR3B, POSTN, PPFIBP1, PPIA, PPIB, PPIC, PPP1CA, PPP2CB, PPP2R1A, PPP2R2D, PRCP, PRDX1, PRDX2, PRDX4, PRDX6, PRELP, PRG4, PRKAG1, PRKAR1A, PRKAR2A, PRKCSH, PRKDC, PRMT1, PROS1, PRSS23, PSAP, PSMA1, PSMA2, PSMA3, PSMA4, PSMA5, PSMA6, PSMA7, PSMB1, PSMB10, PSMB2, PSMB3, PSMB4, PSMB5, PSMB6, PSMB7, PSMB8, PSMB9, PSMC1, PSMC2, PSMC3, PSMC4, PSMC5, PSMC6, PSMD1, PSMD11, PSMD12, PSMD13, PSMD14, PSMD2, PSMD3, PSMD6, PSMD7, PSME1, PTGIS, PTK7, PTPRG, PTPRK, PTX3, PXDN, PYGB, PYGL, QSOX1, RAB10, RAB14, RAB1A, RAB1B, RAB23, RAB2A, RAB7A, RAB8A, RABEP1, RACK1, RALA, RALGAPB, RAN, RANBP9, RAP1B, RAPH1, RARS1, RBBP4, RCN1, RCN3, RHOC, RNPEP, ROCK2, RPL10A, RPL11, RPL12, RPL13, RPL17, RPL18, RPL23, RPL26, RPL27, RPL35A, RPL9, RPLP0, RPLP2, RPS15A, RPS16, RPS18, RPS2, RPS20, RPS3, RPS3A, RPS4X, RPS5, RPS9, RPSA, RRAS, RRBP1, RTCB, RTN4, RUVBL1, RUVBL2, S100A10, S100A11, S100A6, S100A8, SACK1A, SCARB2, SCRN1, SCUBE3, SDC4, SDCBP, SEC23A, SEC24A, SEC24D, SEC31A, SEMA3C, SEMA4C, SEMA5A, SEMA7A, SEPTIN11, SEPTIN7, SEPTIN9, SERPINA3, SERPINB6, SERPINE1, SERPINE2, SERPINF1, SERPING1, SERPINH1, SFPQ, SLC16A3, SLC1A4, SLC1A5, SLC2A1, SLC38A2, SLC39A14, SLC3A2, SLC44A1, SLC44A2, SLIT3, SLK, SMOC1, SMS, SND1, SNED1, SOD3, SON, SPAG9, SPARC, SPOCK1, SPTAN1, SPTBN1, SRGN, SRM, SRPX, SRPX2, SSC5D, ST8SIA4, STAT1, STAT3, STC2, STOM, STRAP, SULF1, SVEP1, SYNCRIP, TAGLN, TAGLN2, TALDO1, TARS1, TCP1, TFG, TGFB1, TGFB1I1, TGFBI, TGM2, THBS1, THBS2, THBS3, THY1, TIAM1, TIMP1, TIMP2, TIMP3, TK2, TKT, TLN1, TLN2, TMED10, TMEM119, TNC, TNFAIP6, TNFRSF11B, TNPO1, TNS1, TNXB, TOR1B, TP53BP1, TPM1, TPM4, TPP1, TPP2, TPR, TPT1, TRIM28, TRIP11, TSNAX, TSPAN14, TSPAN3, TSPAN4, TSPAN5, TTYH3, TUBA1A, TUBA4A, TUBB, TUBB2A, TUBB3, TUBB4A, TUBB4B, TUBB6, TWF1, TXNDC5, TXNL1, TYMP, UAP1, UBA1, UBA52, UBE2O, UGDH, UGGT1, UGP2, USO1, USP14, USP47, USP5, USP9Y, UTRN, VAMP7, VARS1, VAT1, VBP1, VCAM1, VCAN, VCL, VCP, VIM, VPS33A, VPS35, VTI1B, WARS1, WASF2, WDR1, XPNPEP1, XPO1, XPOT, XRCC5, XRCC6, XYLT1, XYLT2, YES1, YKT6, YWHAB, YWHAE, YWHAG, YWHAH, YWHAQ, YWHAZ, ZDBF2, ZNF607

Column: 13287_2024_3639_MOESM1_ESM.xlsx-Vesiclepedia-100_top_Vesiclepedia
Genes (99): A2M, ACLY, ACTB, ACTN1, ACTN4, AHCY, ALB, ALDOA, ANXA1, ANXA11, ANXA2, ANXA5, ANXA6, ANXA7, ATP1A1, BSG, C3, CAP1, CCT2, CCT3, CCT4, CCT6A, CCT8, CD63, CD81, CD9, CDC42, CFL1, CLIC1, CLTC, EEF1A1, EEF2, EIF4A1, ENO1, EZR, FASN, FLNA, FLOT1, FN1, GAPDH, GDI2, GNAI2, GNAS, GNB1, GNB2, GPI, GSN, H4C1, H4C11, H4C12, H4C16, H4C2, H4C4, H4C6, H4C8, HSP90AA1, HSP90AB1, HSPA5, HSPA8, IQGAP1, ITGB1, KPNB1, KRT1, KRT10, LDHA, LDHB, LGALS3BP, MSN, MYH9, PDCD6IP, PFN1, PGK1, PKM, PPIA, PRDX1, PRDX2, RAB10, RAB5C, RAB7A, RAC1, RALA, RAN, RAP1B, RHOA, SDCBP, SLC3A2, TCP1, TFRC, TLN1, TPI1, TSG101, TUBB4B, UBA1, VCP, YWHAB, YWHAE, YWHAG, YWHAQ, YWHAZ

Column: 13287_2024_3639_MOESM1_ESM.xlsx-Vesiclepedia-Osteo-EVs_vs_Vesiclepedia
Genes (805): A2M, AARS1, ABI3BP, ACLY, ACOT7, ACP2, ACTBL2, ACTC1, ACTG1, ACTN1, ACTN4, ACTR1A, ACTR2, ACTR3, ADAM10, ADAM15, ADAMTS1, ADAMTS12, ADD1, ADGRL2, ADGRV1, ADH5, ADSL, ADSS2, AEBP1, AGRN, AHCY, AHNAK, AK1, AKAP12, ALCAM, ALDOA, ALDOC, ALPL, AMPD2, ANGPT1, ANGPTL2, ANGPTL4, ANKH, ANPEP, ANXA1, ANXA2, ANXA5, ANXA6, AP1B1, AP1G1, AP1M1, AP2A1, AP2A2, AP2B1, AP2M1, APEH, APEX1, APLP2, APOB, APOE, APOM, APP, APPL1, APPL2, ARHGAP1, ARHGDIA, ARL6IP5, ARL8B, ARMC5, ARPC1A, ARPC1B, ARPC2, ARPC3, ARPC4, ARPC5, ASH1L, ASL, ASPN, ATL3, ATP5F1B, ATP6V1A, ATP6V1B2, ATRN, AXL, B4GALT1, BAG2, BASP1, BGN, BLMH, BST1, C1QTNF5, C1R, C1S, C3, CA12, CACNA2D1, CAD, CALM3, CALML5, CALR, CALU, CAMK2D, CAND1, CAP1, CAP2, CAPN1, CAPN2, CAPNS1, CAPZA1, CAPZA2, CAPZB, CARS1, CASK, CASP14, CAST, CBR1, CCN2, CCT2, CCT3, CCT4, CCT5, CCT6A, CCT7, CCT8, CD109, CD248, CD44, CD59, CD63, CD81, CD82, CD9, CDC16, CDC37, CDC42, CDH11, CDH2, CENPF, CFH, CFL1, CFTR, CHPF2, CHST12, CHST14, CHST3, CKAP4, CLEC11A, CLIC1, CLIC4, CLIP1, CLSTN1, CLTA, CLTC, CLU, CNDP2, CNN3, COG4, COL11A1, COL12A1, COL14A1, COL15A1, COL16A1, COL17A1, COL18A1, COL1A1, COL1A2, COL3A1, COL4A1, COL4A2, COL4A3, COL5A1, COL5A2, COL6A1, COL6A2, COL6A3, COL7A1, COL8A1, COMP, COPA, COPB1, COPB2, COPG1, COPS2, COPS4, COPS5, COPS7A, COPZ1, CORO1C, COTL1, CPA4, CPQ, CRTAP, CRY1, CSE1L, CSF1, CSPG4, CTHRC1, CTSA, CTSB, CTSD, CTSF, CUL4B, CYFIP1, DAAM2, DAG1, DARS1, DCN, DCTN1, DCTN2, DDB1, DDX39A, DDX3X, DDX6, DIAPH1, DKK3, DNAJB11, DNAJB4, DNM1L, DNM2, DNPEP, DPP3, DPYSL2, DPYSL3, DSG1, DSP, DST, DSTN, DYNC1H1, DYNC1LI1, ECM1, EDIL3, EEA1, EEF1A1, EEF1B2, EEF1G, EEF2, EFEMP1, EFEMP2, EHD1, EHD2, EIF2B1, EIF3A, EIF3B, EIF3F, EIF3L, EIF3M, EIF4A1, EMILIN1, ENAH, ENO1, ENPP1, ENPP2, EPB41L2, EPHX1, EPRS1, EPS15L1, ERAP1, ERAP2, ERO1A, ERP44, ESM1, EXT1, EZR, F10, FAM20A, FAP, FARP1, FASN, FAT1, FAT4, FBLN1, FBLN5, FBLN7, FBN1, FBN2, FERMT2, FH, FKBP10, FKBP5, FLII, FLNA, FLNB, FLNC, FLOT1, FMOD, FN1, FNDC1, FNTA, FRMPD1, FSCN1, FST, FTH1, GAA, GALNT5, GANAB, GAPDH, GAS6, GBA1, GCN1, GDI2, GFPT1, GGT5, GHITM, GIT1, GNA14, GNAI2, GNB1, GNPTG, GNS, GOLM1, GOLT1B, GPC1, GPC4, GPC6, GPHN, GPI, GPS1, GRN, GSN, GSR, GSTO1, GSTP1, GUSB, H2AC20, H2BC21, H3-3A, H4C1, H6PD, HAPLN1, HAPLN3, HARS1, HEG1, HEXA, HEXB, HGF, HK1, HLA-A, HMCN1, HNRNPD, HNRNPF, HNRNPK, HSP90AA1, HSP90AB1, HSP90B1, HSPA13, HSPA1B, HSPA4, HSPA5, HSPA8, HSPB1, HSPD1, HSPG2, HSPH1, HTRA1, HUWE1, HYOU1, IARS1, IDE, IDUA, IFI16, IGF2R, IGFBP3, IGFBP6, IGFBP7, IGSF8, ILF2, ILF3, INHBA, IPO5, IPO7, IPO9, IQGAP1, ISLR, ITGA11, ITGA3, ITGA5, ITGAV, ITGB1, ITGB5, ITK, JAG1, JCHAIN, KARS1, KCTD12, KIF13B, KIF5B, KIFBP, KLC1, KPNA3, KPNA4, KPNB1, KPRP, KRAS, KRT1, KRT2, KTN1, LAMA1, LAMA2, LAMA3, LAMA4, LAMA5, LAMB1, LAMB2, LAMC1, LAMC2, LAMP1, LAMP2, LAP3, LARS1, LDHA, LDHB, LDLR, LGALS1, LGALS3BP, LMNA, LMNB1, LMNB2, LNPEP, LOXL2, LRP1, LRRFIP1, LTBP1, LTBP2, LTBP3, LUM, MACF1, MAMDC2, MAN1A1, MAN1B1, MAN2A1, MAN2B1, MANBA, MAP1A, MAP1B, MAP2K1, MAP4, MAPK1, MAPRE2, MARCKS, MDH1, MED12L, MEGF8, MET, MFAP4, MFGE8, MGAT5, MINPP1, MMP14, MMP2, MPRIP, MRC2, MSN, MVP, MXRA5, MXRA8, MYADM, MYH10, MYH7, MYH9, MYL1, MYL12B, MYL6, MYOF, NAB2, NAGK, NAGLU, NAMPT, NASP, NBL1, NCSTN, NELL1, NEO1, NIBAN2, NID1, NID2, NME1, NMT2, NNMT, NOMO2, NOTCH2, NPC1, NPEPPS, NPR3, NQO1, NRBP1, NRP1, NT5E, NUCB1, NUCB2, NUDCD1, NUMA1, NUTF2, OBSCN, OGA, OLA1, OLFML3, OMD, OPTN, OS9, OSBPL1A, OTUB1, P3H1, P3H3, P4HA1, P4HA2, P4HB, PABPC1, PABPC4, PAFAH1B1, PAICS, PAMR1, PAPPA, PARP4, PCBP1, PCDHA9, PCDHGC3, PCOLCE, PDCD6IP, PDGFC, PDGFRA, PDGFRB, PDIA3, PDIA6, PFDN4, PFDN5, PFKL, PFKP, PFN1, PGAM1, PGD, PGK1, PGM1, PGM3, PHGDH, PKD1, PKM, PLA2G15, PLA2R1, PLAT, PLAU, PLBD2, PLCB3, PLEC, PLIN3, PLOD1, PLOD2, PLOD3, PLS3, PLSCR3, PLTP, PLXDC2, PLXNB2, PODN, POFUT2, POLR3B, POSTN, PPFIBP1, PPIA, PPIB, PPIC, PPP1CA, PPP2CB, PPP2R1A, PPP2R2D, PRCP, PRDX1, PRDX2, PRDX4, PRDX6, PRELP, PRKCSH, PRKDC, PRMT1, PROS1, PRSS23, PSAP, PSMA1, PSMA2, PSMA3, PSMA4, PSMA5, PSMA6, PSMA7, PSMB1, PSMB10, PSMB2, PSMB3, PSMB4, PSMB5, PSMB6, PSMB7, PSMB8, PSMB9, PSMC1, PSMC2, PSMC3, PSMC5, PSMD1, PSMD11, PSMD12, PSMD13, PSMD14, PSMD2, PSMD3, PSMD6, PSMD7, PSME1, PSME3, PTK7, PTPRG, PTPRK, PTX3, PXDN, PYGB, PYGL, QSOX1, QSOX2, RAB10, RAB14, RAB1B, RAB7A, RABEP1, RACK1, RALGAPB, RAN, RAP1B, RARRES1, RBBP4, RBL2, RCN1, RCN3, RDX, RHOC, RNH1, ROCK2, RPL10A, RPL11, RPL12, RPL17, RPL18, RPL23, RPL27, RPL35A, RPLP0, RPLP2, RPS11, RPS13, RPS15A, RPS16, RPS17, RPS18, RPS2, RPS20, RPS27L, RPS3, RPS3A, RPS4X, RPS5, RPS9, RPSA, RRAS, RRBP1, RTN4, RUVBL1, RUVBL2, S100A11, S100A6, SCARB2, SCFD1, SCUBE3, SDC1, SDC2, SDC4, SDCBP, SDF4, SEC23A, SEC24D, SEC31A, SEMA5A, SEMA7A, SERPINA3, SERPINB6, SERPINE1, SERPINE2, SERPINF1, SERPING1, SERPINH1, SERPINI1, SFPQ, SLC1A5, SLC2A1, SLC3A2, SLC44A1, SLIT3, SLK, SMS, SND1, SON, SPAG9, SPARC, SPOCK1, SPTAN1, SPTBN1, SRGN, SRP14, SRPX, SRPX2, STAT1, STC2, STOM, SULF1, SUSD5, SVEP1, SYNCRIP, TAGLN, TAGLN2, TARS1, TCP1, TFG, TGFB1, TGFB1I1, TGFBI, TGFBR3, TGM2, THBS1, THBS2, THY1, TIAM1, TIMP1, TIMP2, TIMP3, TKT, TLN1, TNC, TNFRSF11B, TNXB, TOR1B, TP53BP1, TPI1, TPM1, TPM3, TPM4, TPP1, TPP2, TPR, TRIM28, TRIP11, TRNT1, TSN, TSNAX, TSPAN14, TSPAN3, TSPAN4, TSPAN5, TTYH3, TUBA1A, TUBA4A, TUBB, TUBB2A, TUBB3, TUBB4A, TUBB4B, TWF1, TXNDC5, TXNL1, UAP1, UBA1, UBA52, UBE2O, UGDH, UGGT1, UGP2, USO1, USP14, USP5, UTRN, VAC14, VASN, VASP, VAT1, VBP1, VCAM1, VCAN, VCL, VCP, VIM, VPS33A, VTI1B, WARS1, WASF2, WDR1, WDR26, WNT5A, WNT5B, XPNPEP1, XPO1, XPOT, XRCC5, XRCC6, XYLT1, XYLT2, YKT6, YWHAB, YWHAE, YWHAG, YWHAH, YWHAQ, YWHAZ, ZDBF2
